Paper: PMC7250576
Source: Rummagene, which extracts columns of genes from supplementary tables. Genes are given as human symbols even where the study used another organism, and not in the table's order.

Column: elife-55487-supp2.docx-0-Antigen
Caption: with F4.HSA followed by CyTOF analysis, using a specially designed and validated 38-parameter panel (**Supplementary file 2**)  List of CyTOF staining antibodies.Table showing the antigen, metal label, antibody clone, and source of the CytOF antibodies used in this study
Genes (23): B3GAT1, CD7, CCR6, TIGIT, PTGDR2, TNFRSF8, ALB, CD69, CXCR5, CD19, CXCR4, ITGAE, ICOS, CD28, IL7R, SELL, CCR5, CD4, TNFRSF4, CD27, CD38, CCR7, CD8A
